Paper: PMC4914315 (part 2 of 2)
Source: Rummagene, which extracts columns of genes from supplementary tables. Genes are given as human symbols even where the study used another organism, and not in the table's order.

Column: oncotarget-07-12693-s002.xls-AGS-Gene_of_the_Antisense
Caption: we identified 8,256 RNAs that are associated with EZH2 in the three cell lines (**Supplementary Table 2**)
Genes (94): CEP170 OGFRL1 PNPO DCST1 CNN2 BET1L PITPNA DYNLL1 ARSD GNPNAT1 TRAF4 FKBP4 MED13L EEF1D MANEAL TCF7L2 FUS RELT CYP1B1 DDB2 PYCR1 FADD IGF1R TRIM16 ZMYM4 TRIM25 TAB3 KRT12 NUP214 HOXC11 BTBD1 TDRKH SYNE1 FMNL1 ALPK2 CALR RAB6A MRPS9 ZNF529 HLTF EHBP1 EP400 MEIS2 DSCAM MAP1S NSD3 SLC35G2 NEK6 LENG8 ASRGL1 ZBTB46 CPT2 TIMP2 RIPOR1 CDC14B DYNC1H1 PPFIA1 PDPK1 VPS51 EXO5 CPNE8 CERS2 GRTP1 RITA1 GRPEL2 NCAPD3 EXOSC10 RNF185 HGS PPP1R14B ATF2 CIRBP ARRB1 MAPKBP1 PPP1R35 TTN PA2G4 ZBED3 SMAD1 WARS2 EPC1 MXI1 CHTOP NCK2 ERICH6 CLN8 CHD7 BMF TEAD1 COA6 MTX1 GPATCH2L ARL2BP ZFAND2A

Column: oncotarget-07-12693-s002.xls-GES-1-Ensembl_ID
Caption: we identified 8,256 RNAs that are associated with EZH2 in the three cell lines (**Supplementary Table 2**)
Genes (1281): OMA1 CHIC2 ATP6V1B2 PPID UPF2 PEX3 ZFP30 COL8A1 COL4A5 PLS1 SGF29 TAF2 ALG1 CPOX TMEM258 TBCK CCDC43 PDCL UFD1 MED20 ECH1 CLN3 FAR1 DNAJB9 GMPR JAK2 EBAG9 PIGX PLCG2 HDGFL3 RAB5B USP13 TCEAL3 ACOT13 TMEM14B NR3C2 DOCK9 LRRC27 ACTR8 ARSK NSMCE2 PIK3C3 NFS1 ING5 CIRSR DNA2 RNF2 IFT74 FNTB ARHGAP9 DNAH14 FAAP100 ZNF343 SPTLC2 TTC14 TTF1 RNF13 GTF3A SRRD EIF2S1 ZNF431 TROAP ARL2BP ZNF226 ATF7IP2 NME1 MBOAT2 RHNO1 CLPX SEC11C ZNF791 EXOC1 USP42 EXD2 RPL38 CRYL1 PEX2 UBN2 WDR83OS CHMP6 PLXNA3 CENPA PAK1 DBNDD2 KATNIP TBC1D32 SDHAF4 SPHK2 UBE2I NTAN1 CREB3L4 CHAMP1 SLC25A12 FCF1 PARP6 FRA10AC1 PLPBP ATOSA RPL26L1 MICAL3 ARMC1 RRP1 SPICE1 RCOR3 RAB2A ITFG1 DIPK2A DCLRE1C TRIM23 TANK BRCA2 VPS8 P4HTM CHMP2A SMIM10L2B NUDT9 ZNF778 ELOA KIF18A PRAF2 CLIP4 ZNF195 VPS50 WDR76 SSR3 AGA C1orf52 PTCD1 BRK1 ZNF83 TLCD1 MUS81 SNAPC5 RPP21 LRRC51 ACTR6 CGGBP1 RAB13 ID2 KLHL20 FAH EME1 CDC50A SUPT20H ALG5 FAM117A SGK1 ENDOV CDC7 CACNB1 TNPO2 SDF2 OSBPL3 TRNAU1AP KCNN4 H4C8 RILPL2 POU2F2 ZNF410 REPS1 IFT54 CCNH RAD23A POT1 NDUFB7 BANP METTL8 ING3 NRF1 DLG1 SLC20A2 GPALPP1 DDIAS NAXE ZNF780B NFKB1 SKA3 RAP1A RNASEH1 RAB3IP GFPT2 PTP4A1 GAB2 MAPKAPK5 FANCM POGLUT1 RNF6 EPHA4 ACP1 PFAS RSRC1 UTP15 HPS4 ENOSF1 NEK3 MYEF2 DCAF13 ZBTB44 LMBRD2 ZBTB1 MOB3A TNFRSF10A HFE MRPL46 DEDD2 WASHC3 GINS4 CARD8 ZFAND2A MPDZ ZNF256 UBXN8 CFAP210 H2AC25 PSEN2 AVEN LCOR RYK ITGB7 KIF3A HDIP1 NUDT21 PCID2 CRBN CHCHD3 SLC38A6 NAT9 MTX2 EIF4E2 C18orf32 CMAS MAPDA PRKACB RANBP3 NR1D2 TRIM13 MRPL39 MFN1 YTHDF2 ZNF10 SPCS2 EIF1B DYRK4 TRAPPC3 GEN1 RAB4B GABARAPL1 IVD ELOF1 RPA2 BOLA2B MTARC1 TM7SF3 FKBP3 STX18 RIMKLB PTBP2 TRIP4 PSPC1 RHBDD3 C18orf54 RING1 MAPK8 MRPL22 PTAR1 MORN1 GTF2H4 SPCS1 MPHOSPH10 ZCWPW1 PDCD6 BIRC6 FHIP1B NDUFS6 RPS6KB1 ZCCHC10 WDR47 PGS1 CDC42SE1 RBM23 TMEM18 EIF3M SERGEF TMEM260 PDCD4 NFYB RPP14 MORN2 TRMT2B LLGL2 ELP2 FBXW7 RESF1 KALRN RDH10 MYSM1 GTF2A2 PDP1 OGFOD2 CCDC136 FBXW5 NFU1 STAMBP GLIPR1 PPP2R3A MRE11 DCUN1D1 FHIP1A PHKG2 GCFC2 MRPS18C MEIS3 MRPL36 POLI SAC3D1 PTCD2 HDAC8 PDIA5 GNG2 XPR1 NEMP1 WDR7 TBC1D31 UGP2 ALDH1A3 RAE1 CAAP1 ETNK1 GSTA4 SLC10A7 UTP4 PRSS12 ERCC6 EAF1 UCKL1 MAD2L1BP NDUFA11 MINDY2 RABL2B INIP TPRA1 TRIM4 MAIP1 DHRS1 TAF12 PRKD1 ZNF224 AP5M1 EIF4ENIF1 PDK1 UBA6 MUTYH IFT38 ZNF680 HRAS PTPN18 ZRSR2 PRDM2 RPUSD4 TTC39C CLUH HDAC4 METTL4 CSAD PAFAH1B3 ARHGAP28 CLMP RRM1 MRPS11 UBR3 ESD BUD31 CEP43 AIRIM GAB1 CSKMT MAPK8IP3 RNASEH2B CHID1 MTHFSD TFB1M COMT CD47 PIGH SH3GLB2 HSBP1 LRRC1 RRP8 RAB3GAP2 LSM8 EXOC6 ZGRF1 MAMSTR FAM193B CDK7 NOM1 UBTD2 C14orf119 PALM2AKAP2 TOP6BL ZBTB35 NPAT MARCHF7 MTO1 BARD1 DENND3 CCNDBP1 SRSF10 NSMCE1 RELL1 ZBTB14 IFNAR2-IL10RB USPL1 KNSTRN FBXO31 MORC3 TMEM135 LEO1 NPHP3 VIRMA ARHGAP42 AGAP4 MTG1 DCUN1D2 H3C13 SIRAL1 KLHL12 COPZ1 CCDC86 LAMP2 PLEKHA8 ABCC4 MLH3 EXOSC2 MSH3 TATDN3 PFDN4 HGSNAT CTNS TXN2 C12orf43 LLPH JADE1 QRICH1 SYF2 MED17 PPHLN1 RCN2 SLC39A8 TMEM161B ZNF738 PCGF1 SIAH1 EMC8 ARHGEF18 UNC119B HEATR5B SPIN3 SLC39A6 SLC9D1 DBF4 UQCC1 MYL12B ODF2L NSMAF ZBTB17 U2AF1 DAP NEK2 LHFPL2 ACYP1 TRMT10B POLE2 CIAO1 PEMT ANAPC11 HSF4 UBE2G1 RAB30 SDHB GOSR2 EPB41L4A SLC38A9 VPS53 ZNF28 DMAP1 TIA1 SARM1 NDUFAF4 FAM13B DPCD ACSS2 NBEAL1 TRIM37 TRMT10C CEPT1 EPS15 ZBTB7C VSIG10 LHPP PARK7 GABARAP CCZ1 PRKD3 NEURL4 HDDC3 MOK THG1L VAMP3 GTPBP10 MAP2K6 ASNS RUFY2 NME2 TEC NDUFAF1 ALKBH3 SH3TC1 TANGO6 SETD6 PRKAB2 HERC1 ZFP90 CCNE1 PCYOX1L UTP14A PNN SNRPA1 HADHB PKD2 KCTD10 CHKB IAH1 ASB9 PAXX HAUS2 POC5 CNOT2 DLD FAM217B ZNF365 UFSP2 GET1 ZNF573 ISG20 VPS29 MANF TIGD7 UBL5 SUPT4H1 RNF25 HYI COMMD9 TCTN3 TRAPPC4 SLC41A3 ABCC5 METAP1 DPH7 THAP12 MCRIP1 APBA2 SRI ELMOD2 RGS10 ZNF84 ARHGAP8 CYP51A1 MAX JTB CHM YWHAQ MAD2L1 CFAP97 TSPAN15 ZBTB22 RPL36A-HNRNPH2 MINDY3 IMMP2L NOL8 WDR83 BCCIP HOOK3 BBS9 FBXO9 ZNF510 RBP5 ZNF641 ZNF839 LRRC20 CEP70 PWP2 SCNN1A ZNF302 AGTRAP POLR1C CRCP LINS1 MMAB VPS4B ZNF688 TOMM5 ASXL2 RAD52 COQ3 IFT122 UBE2K SLC25A20 KIF20B RFXANK TACO1 PELI2 IFT81 MTERF3 TRIP11 AMOTL1 MRPS14 KAT2A B4GALT4 DOCK10 HTT NMI ZNF521 LDHB FRRS1 TMEM267 TK2 PPWD1 PODNL1 RNF121 NPC1 YPEL3 GMFB ST7L DNAJC24 CPNE3 ZC3HC1 PPP3CB KDM7A SEC61A2 GMPR2 SIX4 DIS3 MTFR2 TYW3 NT5C2 CENPC ELAVL2 NDUFA6 EXOSC7 TMEM14A EED CSMD3 ZNF33B RABEPK SCAMP5 HEBP1 TRNT1 C3 SKIC8 FBXO4 SDHD TTC8 ATP5IF1 CENPU SCRN3 CDCA3 TRIM66 KHDC4 TMCC1 ANKLE2 CC2D2A PPM1A TRIM39 GARNL3 METTL23 SACK1D ATF3 PIR C4orf33 BABAM2 KDM3A PLIN2 ZNF91 RBIS C5orf34 LARS1 MCFD2 TRIM3 ZNF567 DYRK2 ZBTB3 SPATA7 DDX20 PRKCI UBA3 CLEC2D PTGES3L-AARSD1 DYNLT2B DIS3L2 SPC25 LRRC28 DAPK3 RSBN1 URI1 APOBEC3F IGF2BP3 MRPL9 NOVA1 GNPNAT1 KDM1B BIRC2 RNF141 MLST8 GOLGA7 MIX23 SUB1 ARFGAP3 ZNF160 F3 NINJ1 FAN1 EXOC6B PRKRIP1 NR2C1 CCDC12 DVL1 ZNF577 TMEM107 HOXC4 MRPL20 CCDC174 TNNT2 ZNF211 CEP97 PIP4K2A UTP23 PMS2 RNPC3 ABCB6 HMGN3 ZFPL1 TMEM175 TVP23C NDUFA5 IFT20 STK39 PEX14 ITGB1BP1 NENF EPC1 TCF4 TXNL1 APTX SOCS4 NIFK PLEKHH2 BLVRB NUF2 PPIL3 METTL1 TFG DDIT3 TNIK L3MBTL1 FNIP1 TIGAR ATP5MK ZUP1 STUB1 UNG ZNF3 DERA CDC25C LIMK2 CENPQ DCAF17 GLRX5 ZBTB25 OSGIN2 MTCH1 PRADC1 CENPO CLOCK CENPI MFF ZNF33A ZNF331 KLF6 LSM5 IFNAR1 ALDH9A1 SNX19 LUC7L2 CLUL1 CCDC138 MGST3 RNASEH2C CCNYL1 ATAD1 NT5C3A AAMDC DNAJC18 MSH6 MIER1 NCALD ULBP3 RABGGTA PINX1 BAZ1A PPM1K ZNF799 COPRS RPL37 TMEM209 MVK UPF3B KPTN SMARCC2 ICE2 WDR77 SNRPD2 ZNF717 SLC11A2 RPP30 ZNF274 SPART DLG3 ZW10 RNF130 STARD13 ZNF181 OSTM1 GID4 BUB1B ZNF16 FBXO17 SMAP1 DGKA FARSB POLE4 TMEM256 TMEM80 METRNL GTF2F2 PSMA1 BLMH FAM76B MAGOHB TRMT1L GRIA4 TLN2 SLC41A2 NSUN4 MPHOSPH6 PLEKHA1 MIPOL1 CFAP68 THAP6 NDUFA9 CEP95 TFPI UBE2F SMCO4 EFCAB11 MPHOSPH8 APOC1 DPY19L4 ACP3 TMEM222 GRIPAP1 GPCPD1 NOP56 PPP1R3F GNB5 SMYD4 PRTG ITGBL1 CDK14 VAPA MTNAP1 TASP1 PDZD8 NT5DC3 ANK3 MKRN3 PIGL QPRT MRPL30 TTL GPAT3 GEMIN6 CA9 NDUFAF2 GPN3 PIK3CA TSPO BCAS4 ABCB10 FBXL3 PHKB SLX4IP VTI1A SLC30A7 SSNA1 FER SAAL1 C5orf22 TM2D1 EIF1AD SEMA4D PNRC2 UNKL LRRC57 NDUFA2 DUS2 ZCCHC8 KLHL24 MSH5 VMA12 UQCC2 DRG1 PALS2 TMEM41A PIAS1 CDC26 COA5 DCP1B UGGT2 CYB5R1 PNO1 DYNLT1 COX20 CRY1 PRICKLE2 CCDC167 ZNF347 CHCHD10 TCEAL4 CNOT7 CIDEB TRAPPC12 SELENOI FRG1 PXMP2 GSTK1 RIOK3 SLC35A5 BRAF SPC24 STK17A PLD3 COX5B AEBP2 CASP10 ARMCX4 CMC2 CUL2 NUFIP2 ZNF250 CAMTA1 CDK5RAP3 LEPROTL1 SFT2D1 WDR41 CEP152 SSBP1 RAB11FIP2 ZNF354A AP1AR EZH1 FGGY NPM3 ARL14EP MEMO1 MMP11 SMG9 OSTF1 FIGN PIGB CASP8 PRDM1 HARS1 RANBP17 GPN1 SLC12A2 GALE STK36 POLR3G ZDHHC13 B4GALT6 PDRG1 TESMIN SNX24 WIPI1 ATPSCKMT CFAP44 CNOT6 NDUFS2 SLC25A15 ATP6V1D MED4 BCKDHB GZF1 ABLIM2 AP1S3 CABYR BTBD10 NECAP2 ARL13B FAM135A ZNF800 MED14 SKIC2 NAGPA B4GALT2 FOXP1 LPCAT2 ZNF845 CIBAR1 MATCAP2 WDR27 H2BC26 DCN PCCA MCM7 JMJD6 LRRC8D SRBD1 DOCK6 TMEM192 ZNF550 ZC3H8 CYBRD1 CLBA1 XRCC1 MAGOH TMEM141 PMM2 LYPLAL1 AFTPH IKZF5 FAM220A PAPSS1 RAB11FIP3 ZSCAN29 MCAM GNPTG FASTKD1 KIN METTL22 AASDHPPT EXO1 COA7 INO80C OSTC CIAO2A TRAPPC6B CEP63 ROMO1 N4BP2L2 ESCO2 PTS SLC39A9 PPM1H CTSH DHCR7 ASCC1 WDR53 TVP23B RAD1 CAPZB PNPLA8 STX8 GOLM1 METTL14 STYXL1 ZNF600 SPIRE1 CNIH1 SF3B5 WDR3 CPNE8 KRABD4 ERN1 CTTNBP2NL SLFN12 HTATIP2 GIT2 USP18 SMARCE1 HDHD2 COQ2 CNTROB CNTNAP3B RUFY1 ZDHHC17 SNX7 PRXL2A CMPK2 PRRG1 ZNF18 SEMA3B MRPL55 CTIF NUDC THOC1 DCAF15 CTPS2 CCDC102B ATF2 ANKRD10 ZNF692 TIMM21 MRPL18 BRMS1L THUMPD2 MRPS33 PDHA1 ANO10 ZNF605 ANP32B UIMC1 PRELID3A PLK2 COXFA4 CNOT6L EIF2AK3 ATAT1 CD274 CCDC24 ZNF740 PGGT1B FAHD2A LCMT1 THOC7 GALNT7 ZNF286A CYB5B DAGLB MTRF1 POLDIP3 VPS26C EXOSC8 FAM89B HINT2 DCP2 LPCAT1 KCNMB3 MED28 CTSS PHF5A MLX CLK2 SMS BPHL TINAGL1 NPIPB2 NDUFAF3 FUNDC2 DNAJC4 POLR3E ADGRG1 ERCC3 IDH1 AGK PIGP ARMCX5 USP49 FAM216A DLG4 RHBDD1 DKK1 MPP3 GINS2 ZNF608 ATP10D EHHADH CEP89 TRAPPC8 EOGT PPIH STARD10 PDAP1 FAM107B HOMER2 PHF11 EXOG CEP20 AFG2A TMEM68 MICU3 BTF3L4 IL1RAP COG6 SNU13 DNASE2 INPP5K OGG1 SNRPG SAT1 ABHD6 NUDT2 RFT1 SAR1B POLG NAA16 NAT14 XNDC1N TBL1XR1 FAIM ATG10 OST4 NUP35 RAD51C DYNC2LI1 DELE1 ADNP2 POLR3F SRR SMIM19 CCDC112 BRSK1 SAR1A TBC1D8 TSPAN4 PWWP2A SWI5 PPP2CB TCEAL8 TCAIM PDE4DIP FANCL ACP6 CETN3 ASAH1 PSMA6 COX15 AP4B1 SYTL1 FAM120B RBBP5 PAFAH2 SNX29 MCUB TEPSIN ARB2A OCIAD2 FGFR1OP2 SLC35B3 ATXN1 RGS7 OGFRL1 HSD17B4 NME6 CASP4 NDUFB1 RANBP9 LYRM2 DOC2A MED21 SACK1G KIAA0586 TOP3B KLHDC8B PTCD3 HBEGF ATP5F1C ZNF124 UQCC6 DPP3 ADAMTS10 MRPL21 ITFG2 DTX2 MRFAP1L1 SLC39A13 CHEK2 MED31 DNPEP FAM114A2

Column: oncotarget-07-12693-s002.xls-GES-1-Gene_Name
Caption: we identified 8,256 RNAs that are associated with EZH2 in the three cell lines (**Supplementary Table 2**)
Genes (1293): GTF3A MUTYH SLC39A8 PPID ERCC3 MRPS14 CCNDBP1 NCALD ELOA UQCC2 TBC1D31 XPR1 LHPP DUS2 UTP15 DNAJC4 VTI1A MANF SPC25 TRIM3 GEN1 MAP2K6 ARHGAP28 PIP4K2A ZCCHC10 DCAF17 CENPC ZNF302 CGGBP1 GMFB MICAL3 OSBPL3 DLG4 EXOSC2 IAH1 FGFR1OP2 CTSS SAC3D1 TIA1 METTL8 TRAPPC8 DNAH14 LMBRD2 OSTF1 ARMCX4 FBXO17 MLST8 POU2F2 ZNF331 TMEM161B NEMP1 CTNS GSTA4 ATP5IF1 PDP1 ACP6 SMYD4 NDUFA2 CSAD SLX4IP ASCC1 NR2C1 ATOSA SELENOI ALG1 ZBTB1 AEBP2 ACP3 ARHGAP9 CCDC12 PRDM1 FRRS1 NDUFA6 MMP11 SNX24 RBBP5 TAF2 VAPA CCDC136 AGAP4 HYI ZDHHC13 CCDC174 TESMIN TMEM256 PLPBP GLRX5 BAZ1A PDPK1 PHF5A COMMD9 OSTC AVEN STK17A GZF1 FIGN COQ3 PNPLA8 IVD SLC9D1 CSMD3 ARL2BP METTL14 INO80C GLIPR1 CMC2 METTL22 SYF2 ZNF600 RHNO1 DERA ZUP1 DNASE2 POLE4 WDR27 DVL1 CENPA LARS1 ZW10 PRKD3 COA5 PELI2 STK36 JMJD6 TXN2 CASP10 HOXC4 CDC26 ZBTB7C ZBTB25 RSBN1 BBS9 SFT2D1 TTL EED KALRN MEMO1 CLEC2D ITGBL1 KDM3A IFT38 UBL5 ZFPL1 GID4 AP5M1 SPIN3 NUDT9 ARB2A ZNF226 TRAPPC6B RNASEH2B STYXL1 CCDC43 WDR76 TM7SF3 CPNE3 SAT1 OGG1 SCNM1 MTHFSD MLX INPP5K MRPL9 CHEK2 ATPSCKMT COQ2 VSIG10 POLR3E ICE2 TEPSIN ACOT13 CLK2 IFT20 PCGF1 SH3TC1 CENPO RNF13 CPOX ZNF845 CDC7 ZNF286A PRKD1 CYBRD1 CLN3 ARMC1 TLCD1 NAT9 TFG FBXW7 APTX BIRC6 ZNF550 SNX29 NDUFA9 CTTNBP2NL CENPI ELMOD2 GMPR2 NUP35 ZNF839 ACYP1 THAP6 MTO1 DCAF15 PIK3CA MED21 STX8 PFAS ERN1 TMEM175 TRIM13 SPATA7 GCFC2 RBM23 CNIH1 ZBTB35 ZNF347 ZBTB14 RUFY1 EIF1AD SLC39A13 ENOSF1 AASDHPPT SDF2 THUMPD2 FAM89B PAXX TMEM185A PSMA6 NEURL4 TBCK ING5 CENPU TRAPPC12 ZNF124 RFT1 SCAMP5 FANCM NDUFA5 PODNL1 EPC1 SLC38A9 UTP4 CEP152 TMEM18 FBXL3 AP4B1 SDHD RAB11FIP3 ATP10D CNTROB NME1 BUD31 ZBTB44 MRPL36 TTC39C H4C13 TMEM41A PPIL3 RAD51C VPS50 MORN1 CMAS NEK2 RBIS ELP2 CEP70 PLEKHA1 C3 SSNA1 CPNE8 BUB1B UQCC1 RBP5 RCOR3 JADE1 CASP8 PIR BLVRB DELE1 RHBDD1 CCDC24 TTF1 SUPT4H1 NSMCE1 UCKL1 SKIC2 C14orf119 MRPL22 EPS15 GTPBP10 WDR77 ATF2 SPCS1 TOR1AIP2 CENPQ PTS ATG10 BOLA2B PDK1 LCOR CEP20 DYRK4 SUB1 GINS4 MAX SPCS2 DLG1 SPHK2 NMI CDK7 HOOK3 CTPS2 NUF2 MIPOL1 SEC61A2 PARP6 HTT MRPL18 PIGL SDHB ZNF692 ZBTB22 BRCA2 NBPF14 SSBP1 EPB41L4A IFT81 UNKL MTRF1 HPS4 AMOTL1 PLK2 DTX2 CYTH2 MSH5 PDRG1 LRRC1 PIGH NTAN1 PGGT1B HBEGF NDUFS6 THG1L KATNIP ZRSR2 MCAM ARFGAP3 IKZF5 NRF1 ESCO2 GOSR2 B4GALT2 HTATIP2 MAMSTR TRIM23 HINT2 POGLUT1 LEPROTL1 NDUFA11 FBXO9 H2AC4 BLMH CDK14 ZBTB3 GIT2 STAMBP H2BC26 ASB9 AFTPH HEATR5B CIAO2A HDAC4 HADHB GAB1 TCTN3 ATP6V1B2 FAHD2A HSBP1 C1orf52 RNASEH2C HDIP1 TRIM37 MBOAT2 PPM1A RAE1 SMS RDH10 UBE2F ZFP90 ZNF195 GAB2 TANGO6 ABCC5 FUNDC2 DIS3L2 DCLRE1C EXOG MRFAP1L1 ZNF250 CNOT2 PNO1 SRSF10 PPP1R3F ZNF608 ATF3 CAAP1 EAF1 ZBTB17 CFAP68 NPC1 L3MBTL1 DCUN1D2 MED31 FAM107B DYRK2 RILPL2 SLC10A7 TFB1M RIOK3 SNRPD2 MAPKAPK5 GOLGA7 GET1 CA9 RAB5B BRD2 ZNF160 PPIH USP49 TMEM267 RAB3GAP2 SNX19 FAR1 ARHGEF18 TACO1 SPART N4BP2L2 REPS1 SDHAF4 DLG3 IMMP2L LYRM2 NPAT MICU3 CLOCK POLI ACTR8 ENDOV TRMT10B ZNF16 B4GALT4 RNF121 LLPH CEP97 METTL23 CYB5R1 TNPO2 FAM217B KIN PDCD4 POLG BABAM2 RPP21 RAD23A BTF3L4 ZNF3 ADGRG1 PTCD2 ZNF211 RNF2 SLC41A3 KCTD10 ZNF680 MAPK8IP3 ULBP3 PDCD6 ECH1 KLHL12 STARD13 ZCCHC8 RSRC1 ARMCX5 IFT74 PEMT FAM120B CEP89 ZC3HC1 SLC11A2 CNOT6 MAGOH EOGT PRXL2A STX18 TCF4 TLN2 PTPN18 INIP RFXANK ELOF1 FAH LPCAT2 SEMA3B NAA16 PPP2R3A PRELID3A PLCG2 EIF2AK3 ASNS CEP43 JTB NFU1 LAMP2 TEC DIPK2A EIF2S1 KLHDC8B POLE2 OSGIN2 CCNYL1 EIF4ENIF1 VPS8 PLS1 SLC25A20 LRRC20 KAT2A MLH3 C5orf34 MED17 UBTD2 PTAR1 PAK1 WDR83 UBA6 BANP DOCK9 KLHL20 DNPEP PIAS1 ACTR6 TCAIM DNAJB9 SNAPC5 CIDEB ST7L WDR41 SPICE1 MPHOSPH6 ITFG2 TNNT2 ARL13B POLDIP3 PSPC1 NENF SMAP1 TASP1 SRR SCNN1A SLC35B3 ATAD1 SMIM19 TCEAL8 AGA FAIM ZNF800 NBEAL1 RESF1 MTARC1 TBL1XR1 NR1D2 VIRMA DKK1 RAP1A CHMP6 COXFA4 PHKG2 FARSB OST4 COX20 SLC12A2 ZNF181 ISG20 CRY1 UNC119B VPS53 SGF29 LRRC8D TRMT2B FAM76B PEX3 ZC3H8 ZNF641 IDH1 MRPL45 SLC39A6 NBPF9 CARD8 NDUFAF1 PLEKHH2 SACK1G BRMS1L CCNH EBAG9 FAM117A TK2 TRIP4 EIF3M SWI5 MOK USP42 KIF20B TAF12 METTL4 CIRSR DNA2 KIF3A SAR1A SAAL1 ALDH9A1 PDIA5 OCIAD2 TMEM222 TMEM141 TRAPPC4 HEBP1 EIF1B TRIM4 PGS1 CRCP MAPDA PTGES3L-AARSD1 FER SRRD FGGY UQCC6 CMPK2 MORC3 MUS81 ODF2L EXOC1 SMCO4 RANBP9 MTX2 TOP3B FAN1 F3 ARHGAP42 TMEM260 UBE2K DAPK3 ANKLE2 GTF2A2 ZNF521 TSPAN4 ALKBH3 JAK2 GSTK1 HSD17B4 NINJ1 SLC25A15 TRIM66 RIMKLB RAB3IP CSKMT KLHL24 CEP63 NDUFB1 DPCD USP13 COX5B RPA2 CCZ1 RPL37 HSF4 TM2D1 DCP1B CCNE1 TIMM21 NT5C3A TRNAU1AP ZDHHC17 BRAF DAGLB TMEM107 RPS6KB1 TYW3 ZNF778 ZNF33B ANAPC11 TTC8 PCID2 ATF7IP2 PRKRIP1 PAFAH2 PLXNA3 CNOT7 SNX7 ITFG1 NPM3 WIPI1 PTCD3 TANK PMS2 DPP3 BCKDHB MAD2L1BP ABCB10 MRPL39 DAP CTIF MSH3 ETNK1 PRKAB2 FAM135A IGF2BP3 UBN2 SPC24 COG6 TMEM14A PTCD1 MIER1 POLR3F ATXN1 MRPL55 RPUSD4 GINS2 MED14 DCP2 PXMP2 PFDN4 MMAB ZNF605 RNASEH1 GOLM1 LHFPL2 GNB5 URI1 B4GALT6 EXD2 UPF3B ZNF256 ALG5 COMT MORN2 MGST3 SLFN12 POLR1C CEPT1 NUFIP2 MFF MTNAP1 IFT122 CHIC2 GMPR CAPZB SMG9 NDUFB7 UNG SACK1D EXOSC8 ABCB6 ZNF410 MKRN3 TVP23B TATDN3 GNPTG EFCAB11 PDAP1 ARL14EP HFE DLD CCDC102B PAPSS1 RPL36A GALNT7 MYL12B ASAH1 CCDC112 SLC20A2 RRP8 ZNF573 FBXO31 BARD1 DPH7 VPS29 CABYR FAM216A QPRT FRA10AC1 DCN FBXO4 RNF130 PMM2 HRAS CLIP4 MINDY2 RABEPK ZNF717 SGK1 WDR3 FBXW5 PRTG COA7 IFNAR2 LRRC57 RANBP17 FAM193B FNTB LEO1 TXNL1 DGKA SIRAL1 CFAP44 HMGN3 BTBD10 COL8A1 AGK METTL1 RAB5C TRNT1 MIX23 TBC1D32 LYPLAL1 ACP1 TMEM258 OGFOD2 ABHD6 LUC7L2 CYP51A1 TRAPPC3 PIGX WASHC3 NOP56 DDIAS TBC1D8 RAB30 MRPS11 PSMD9 PWWP2A FRG1 COPRS AP1AR TOP6BL PRKCI KIAA0586 MINDY3 FHIP1A GABARAPL1 DIS3 PEX2 RPL26L1 PKD2 RABGGTA STARD10 UFSP2 SSR3 ASXL2 PRKACB EXO1 ZCWPW1 TIGAR NT5DC3 CEP95 ATP5MK H2AC25 MYSM1 MCUB KDM7A HDHD2 ZNF10 NUDT21 RGS10 NAA38 UBA3 CACNB1 ZNF354A ABLIM2 NME1-NME2 FAAP100 EME1 CDCA3 STUB1 ADNP2 BCCIP NSMCE2 OSTM1 SLC35A5 ACSS2 SOCS4 SRI UBXN8 MTERF3 SAMD4A ZNF510 RAB11FIP2 NOM1 EMC8 NOL8 EXOC6B NSMAF CUL2 FAM114A2 ZNF791 ZNF799 KDM1B U2AF1 UTP23 PDCL FOXP1 DENND3 CLPX PRDM2 AP1S3 KPTN KIF18A NDUFAF3 WDR53 RAD52 LINS1 GALE ATP5F1C TMEM80 RPL38 TPRA1 SLC38A6 PEX14 NDUFAF2 P4HTM MSH6 SLC39A9 DDIT3 DYNLT2B PARK7 EHHADH MAPK8 CYB5B PIGP LCMT1 MRPL21 SPTLC2 RNF25 PIGB ASB3 FAM220A RING1 QRICH1 PLIN2 SH3GLB2 PPP3CB RNF141 LPCAT1 MED20 SIX4 EXOC6 MRPL30 RGS7 RNF6 ITGB7 MRPL46 PNRC2 USPL1 DHCR7 DOCK10 RAD1 DDX20 NBPF11 BIRC2 YTHDF2 PLD3 KLF6 DYNC2LI1 OMA1 CREB3L4 SARM1 PRAF2 RPP30 ANKRD10 SIAH1 SNRPA1 ZNF738 POC5 GPN3 MCFD2 ZNF18 ZSCAN29 CCDC86 HDAC8 MRPS18C ID2 WDR83OS PCYOX1L TROAP GNG2 FHIP1B PALM2AKAP2 PDZD8 ELAVL2 ZNF780B RABL2B CETN3 TNIK RHBDD3 C5orf22 MOB3A VMA12 COPZ1 ESD MYEF2 MAD2L1 NME6 GRIPAP1 MRPL20 DBNDD2 TMEM209 PWP2 EPHA4 ZNF577 LDHB LIMK2 SETD6 TIGD7 ZNF688 LSM5 LLGL2 HDDC3 RCN2 CASP4 CHM CNOT6L SAR1B SKA3 FKBP3 MCRIP1 ABCC4 GTF2F2 OGFRL1 TTC14 MPHOSPH8 ZNF740 LRRC28 SYTL1 FCF1 GARNL3 GTF2H4 RAB4B LRTOMT FANCL MED4 CDC25C ATP6V1D ZNF567 MRE11 CAMTA1 ARSK LRRC27 IFT54 CHCHD10 THOC7 WDR7 PHKB UGGT2 FAM13B DEDD2 NR3C2 RAB2A UBE2G1 NAGPA CDK5RAP3 AGTRAP KCNMB3 RAB13 UFD1 TFPI METAP1 DCAF13 TRIM39 UIMC1 VPS4B NBPF15 PRSS12 PPHLN1 SF3B5 TMEM68 KHDC4 CHKB BCAS4 DRG1 PRADC1 ARHGAP8 ZNF365 TINAGL1 RRP1 CD47 H3C13 MTFR2 ZNF343 COX15 HGSNAT VPS26C ANO10 SEMA4D CLBA1 STK39 ZFAND2A CCDC138 PIK3C3 PPWD1 SPIRE1 NAT14 ITGB1BP1 DPY19L4 EZH1 NDUFAF4 CHCHD3 DNAJC18 CHAMP1 CTSH KRABD4 AIRIM PNN EIF4E2 ZNF431 HAUS2 NFYB UBR3 MED28 MFN1 HARS1 KCNN4 TRMT10C SEC11C NT5C2 FASTKD1 UBE2I ZNF28 DNAJC24 TRIP11 DOCK6 CDC50A SMARCC2 CRYL1 C18orf32 GEMIN6 CC2D2A CNTNAP3B RNPC3 GNPNAT1 HOMER2 SLC25A12 HDGFL3 ZNF274 SCRN3 H4C8 MPDZ MATCAP2 ZNF91 CRBN UGP2 VAMP3 NUDC PPP2CB PINX1 UPF2 CIBAR1 RELL1 DYNLT1 ADAMTS10 GFPT2 GRIA4 RRM1 FNIP1 PDE4DIP PDHA1 CD274 PSMA1 NFKB1 YWHAQ APOC1 IL1RAP SRBD1 CFAP210 RUFY2 DOC2A TNFRSF10A NAXE MTG1 PAFAH1B3 PCCA CHMP2A GPN1 SLC41A2 H3C8 MAGOHB CDC42SE1 DBF4 APOBEC3F TMEM192 METRNL GPCPD1 MPP3 TMEM135 DCUN1D1 C12orf43 NDUFS2 USP18 PSEN2 TMCC1 TSPAN15 CLUL1 C18orf54 NPHP3 ALDH1A3 PHF11 ZGRF1 NIFK CIAO1 MEIS3 RANBP3 COL4A5 ZNF224 ERCC6 SNU13 PTBP2 ROMO1 ZNF83 MPHOSPH10 ZNF84 DCP1A MRPS33 POT1 POLR3G MVK BRK1 NOVA1 BPHL EXOSC7 MCM7 IFNAR1 ZNF33A NUDT2 PRICKLE2 PPM1H ZFP30 PPM1K WDR47 TMEM14B UTP14A TCEAL3 BRSK1 TSPO CLMP APBA2 PTP4A1 TOMM5 ANK3 NEK3 TCEAL4 SERGEF DHRS1 RPP14 NSUN4 ANP32B GABARAP THAP12 CCDC167 XRCC1 GPALPP1 SKIC8 CFAP97 KNSTRN AFG2A RYK NECAP2 MARCHF7 SUPT20H SMARCE1 TRMT1L CHID1 SNRPG DMAP1 MTCH1 PRRG1 HERC1 ATAT1 C4orf33 YPEL3 THOC1 ING3 SLC30A7 FNTA PLEKHA8 NFS1 AAMDC

Column: oncotarget-07-12693-s002.xls-GES-1-Gene_of_the_Antisense
Caption: we identified 8,256 RNAs that are associated with EZH2 in the three cell lines (**Supplementary Table 2**)
Genes (58): RPS6KB2 FADD ANKRD40 GTF3C2 AKAP13 RCC2 SVIL MDC1 FKBP4 TIMP2 RPL23A MED13L CALR MICAL2 SH3BP1 FMN2 PRR12 SLC30A4 TAB3 ELOA SAP30BP RFX5 SSRP1 NUTM2A OGA CHTOP RPL38 CALM3 BET1L MRPS9 EEF1D RITA1 RIPOR1 MYADM MX1 VPS52 SMARCA5 CEP295 TUBA1C UVRAG RMP64 PYCR1 RGP1 HNRNPK LARP7 TM4SF19 STX17 ZNFX1 EP400 YY1 PHLPP2 FOXK2 ATF2 ABHD11 LRATD2 ASB6 SMAD1 MEIS1
